Paper: PMC11825956
Gene lists read by software from the paper's tables and supplementary files (Rummagene). Names were converted to human gene symbols, whatever the organism studied; row order is not kept.

Column: 41467_2025_56295_MOESM1_ESM.pdf-8-Unnamed_4
Genes (16): FAU RPS29 RPS17 RPS16 RPS23 RPS28 RPS19 RPS27 RPS25 RPS20 RPS26 RPS18 RPS13 RPS15 RPS21 RPS24
